Paper: PMC8806435
Source: Rummagene, which extracts columns of genes from supplementary tables. Genes are given as human symbols even where the study used another organism, and not in the table's order.

Column: KBIE_12_1981796.nxml--Targets
Caption: that lncRNAs can regulate gene transcription through the function of competing endogenous RNAs (ceRNAs; **Table 2**)  Function of lncRNAs involved in the pathogenesis of asthmaRORγtT-bet,GATA-3CCL2E2F3PTPREBAZ2BNF-κBTIMMDC1eIF4E-FGF1HMGB1β-cateninPTEN
Genes (8): BAZ2B, CCL2, E2F3, FGF1, HMGB1, PTEN, PTPRE, TIMMDC1
